Paper: PMC5003813
Gene lists read by software from the paper's tables and supplementary files (Rummagene). Names were converted to human gene symbols, whatever the organism studied; row order is not kept.

Column: main.nxml--OG
Caption: UB sites and ten fusion proteins in which a TSG gains ≥5 UB sites (**Table 1**)  OGs Losing ≥5 UB Sites and Tumor Suppressor Genes Gaining ≥5 UB Sites as a Result of Fusion EventsSLC12A9RP11-345J4.5HNRNPH3MYCUGP2DDX21NOMO1QTRT1RPL4RABGAP1MIR548F1GPR128Fusion PartnerATP50UBBDNAJA2HIST1H2AMRALYIFT140GAPDHLASP1RDH11RPL38
Genes (20): ARID1A, CDK4, COPS5, CSE1L, CTNNB1, CTTN, DCUN1D1, E2F1, EEF1A1, EGFR, EIF1, ERBB2, GJA1, MET, NDRG2, PDCD4, SMARCA4, TFG, TGFB1, TRIM32

Column: main.nxml--Fusion_Partner
Genes (19): ADGRG7, DDX21, DNAJA2, GAPDH, H2AC17, HNRNPH3, IFT140, LASP1, MYC, NOMO1, QTRT1, RABGAP1, RALY, RDH11, RPL38, RPL4, SLC12A9, UBB, UGP2

Column: mmc6.xlsx-Retained_interactions-Unnamed_1
Caption: map which domain-mediated PPIs are repeatedly conserved in fusion proteins (Figures 4B and S6A; **Table S5**)  Table S5. Retained and Novel PPI Arising from Fusion-Mediated Domain Recombination, Related to Figure 4The table shows the retained and novel PPIs resulting from the transfer of largely intact (≥90% of the domain sequence) IMD into fusion proteins
Genes (167): ABI1, ABI2, ABL1, ABR, ACAP1, ACTA1, ACTB, ACTG1, AKAP4, ALK, ARHGEF11, ASAP1, ASB16, BCR, BTK, CBFB, CD2AP, CDKL5, CHD3, CNTFR, COPS5, COPS6, CRK, CRKL, CRMP1, DCTN1, DNM1, DNM2, DNM3, DOCK3, DPYSL2, DPYSL4, EFS, EGFR, EIF4G1, EIF4G2, EPB41L3, EPHA4, ERBB2, ERBB3, ERBB4, ESR1, ETS1, ETV6, FADD, FLNA, FLNC, FTH1, FTL, FUS, FYB1, FYN, GAPDH, GRB2, GSTM1, GSTM2, GSTM3, HADH, HCK, HGS, HLA-DRA, HLA-DRB1, IDE, INS, IRAK1, IRAK2, JAK2, MAP4K1, MAP4K2, MAPK1, MAPK8, MAPRE1, MDM2, MDM4, MET, MIF, MYD88, MYOG, NCK1, NCKIPSD, NCOA1, NCOA2, NCOA3, NEDD4L, NEDD9, NEK8, NFASC, NOTCH3, NR0B1, NR0B2, NR1H2, NTRK1, NUMBL, OSBPL5, PCNA, PDCD4, PDGFB, PIK3R1, PLCG1, PPARG, PRICKLE3, PRKAR1A, PRKAR1B, PSMD4, PTPN1, PTPN11, PTPN12, PTPN18, PTPN22, PTPN3, PTPN4, PTPN6, PTPRB, PTPRC, PTPRG, PTPRJ, PTPRO, RAB11A, RAB11FIP2, RAB25, RARA, RDH11, RET, RIMS1, RUNX1, RUNX1T1, RXRA, RXRB, RXRG, S100A1, S100A11, S100A4, S100B, S100P, SAFB, SH2B1, SH3KBP1, SHC1, SHC2, SHC3, SORBS2, SOS2, SRC, SRSF10, STAM, STAM2, STAT3, SUPT6H, TCF3, TFG, TNPO1, TP53, TP73, TPI1, TSG101, TULP4, UBE2D1, UBE2H, UBE2K, UBL7, UCHL1, UHMK1, USP5, USP7, USP8, VPS36, WNK2

Column: mmc6.xlsx-Novel_links-Novel_protein-protein_interactions_which_result_from_recurrent_transfer_of_90_of_the_sequence_of_interaction-mediating_domains_see_Figure_5A; mmc6.xlsx-Shortest_path_lengths-Shortest_path_lengths_based_on_Wang_et_al_PPI_dataset_between_protein_pairs_in_the_novel_link_set
Genes (104): ABI1, ABI2, ABR, ACAP1, ALK, ARHGEF11, ASAP1, ASB16, BTK, CBFB, CD2AP, CDKL5, CHD3, CNTFR, COPS5, COPS6, CRK, CRMP1, DCTN1, DNM1, DNM2, DNM3, DOCK3, DPYSL2, DPYSL4, EFS, EGFR, EPB41L3, EPHA4, ERBB2, ERBB3, ERBB4, FADD, FLNA, FLNC, FTH1, FTL, FUS, FYB1, FYN, GRB2, GSTM1, GSTM2, GSTM3, HADH, IRAK1, IRAK2, MAP4K1, MAPK1, MAPK8, MAPRE1, MDM2, MDM4, MET, MYD88, MYOG, NCK1, NCKIPSD, NEDD9, NEK8, NFASC, NOTCH3, NTRK1, NUMBL, OSBPL5, PDGFB, PIK3R1, PLCG1, PRICKLE3, PTPN1, PTPN11, PTPN12, PTPN18, PTPN3, PTPN4, PTPN6, PTPRB, PTPRC, PTPRG, PTPRJ, PTPRO, RAB11A, RAB11FIP2, RAB25, RIMS1, RUNX1, RUNX1T1, SAFB, SEPTIN6, SEPTIN9, SORBS2, SOS2, SRC, SRSF10, SUPT6H, TCF3, TFG, TP53, TP73, TPI1, TULP4, UBE2H, UHMK1, WNK2

Column: mmc6.xlsx-Novel_links-Unnamed_1; mmc6.xlsx-Shortest_path_lengths-Unnamed_1
Genes (30): ALK, ASNSD1, BCR, CALM2, COL1A1, CREB3L2, EML4, ETV6, HMGXB4, HNRNPH3, ITPK1, KMT2A, MCL1, MRTFA, MYLK, NHSL1, NUCLEOLIN, PRR12, RAN, RPL28, RUNX1, RUNX1T1, SDF2L1, SLC34A2, SND1, SNRNP70, SRGAP3, TFG, TPR, ZBED4

Column: mmc7.xlsx-Interface_residues_in_fusions-Unnamed_2
Caption: to cell cycle signaling, carbohydrate and lipid metabolism, cellular component morphogenesis, and cell death (**Table S6**)  Table S6. Interfaces, Linear Motifs, and PTMs in Fusion Proteins and Parent Functions, Related to Figure 3The table shows structural interfaces of protein complexes that are incorporated into fusion proteins and biological process and protein class enrichments of parent genes that donate ten or more interface forming residues; experimentally validated short linear peptide motifs incorporated into fusion proteins and biological process and protein class enrichments of parent genes that donate at least one such linear motif; and experimentally validated PTMs incorporated into fusion proteins. Also, biological process and protein class enrichments for parent genes that either retain or lose ≥90% of their PTM content upon fusion. Certain PTM types were found to occur in both included and excluded segments more frequently than expected given the global frequencies of all known PTMs, such as S-Nitrosylation (1.7× enrichment in included segments and 1.6× in excluded segments). Other PTM types showed differential presence/absence patterns based on segment inclusion: methylation sites are more highly enriched in included segments (3.5× enrichment) than in excluded segments (2.5×), as are acetylation sites (1.8× included and 1.3× excluded). Interestingly, both N-linked and O-linked glycosylation, which are involved in protein folding and stability and cancer processes like migration and invasion, are generally depleted in parent proteins
Genes (396): ABL1, ACAA2, ACADVL, ACE2, AGT, AHCY, AKT1, ALB, ALDH2, ALDH3A1, ALDOA, ALOX12, AMD1, ANXA2, AP2M1, AP3D1, APBB1, APOA1, APOA2, APP, ARHGEF12, ARL2BP, ASH2L, ASRGL1, ATG5, B2M, BAX, BCAP31, BCAR1, BCL2L2-PABPN1, BCR, BIN1, BIRC3, BLMH, BRAF, BRD4, BRDT, BRK1, BROX, BSG, BTF3, BUB1, C1QB, C1QC, C3, CALM1, CALM2, CALR, CAND1, CAPNS1, CBLIF, CCNH, CD46, CD74, CD81, CDC16, CDK2, CDK4, CDK6, CDKN1A, CDKN1B, CFL1, CHMP1A, CHMP1B, CHMP3, CIAO2A, CNOT1, CNOT9, COL2A1, COL3A1, COPS5, COPS8, CRYBB2, CRYGD, CSH1, CSNK1D, CSNK2A2, CSTB, CTDSP1, CTNNA1, CTNNB1, CTNND1, CTSA, CTSD, CTSZ, CUL1, CXADR, CXCL8, CYP17A1, DARS2, DCTN1, DECR2, DEFA1B, DGUOK, DNAJC3, DPP4, DPYSL2, DRAP1, DTD1, EBF1, ECHS1, EEF1E1, EFNA2, EIF3K, EIF4A1, EIF4E, EIF4G3, ELOC, ENY2, EPAS1, EPCAM, EPOR, ERG, ETV4, EXOSC6, EXOSC7, F10, F11, FABP1, FARSB, FASN, FCAR, FCHO2, FDFT1, FDPS, FGB, FGF1, FGF13, FGFR1, FKBP1A, FKBP4, FLNA, FN1, FNTB, FOS, FOXK2, FOXO1, FTH1, FTL, FYN, FYRD1, GAB2, GABARAP, GABRB3, GAD1, GAK, GAPDH, GARS1, GH1, GINS2, GLS, GMPR2, GOT1, GPHN, GPI, GPS1, GPT2, GSN, GSTK1, GSTM2, GSTO1, GSTP1, GTF2F1, H2AZ1, H2AZ2, H2BC12, H3C14, HADH, HDDC2, HEXA, HIP1, HIP1R, HLA-DQA1, HMGCL, HMGCR, HNRNPC, HNRNPD, HNRNPF, HNRNPK, HPRT1, HSP90AA1, HSPA8, HSPB1, HSPB6, IDH1, IGF2, IGFBP4, IL2, ILK, IMPA1, INS, JUN, JUND, KAT6A, KCNK1, KDM4C, KLK3, KMT2A, KPNB1, LARS1, LDHA, LDHB, LGALS8, LGALS9, LMO2, LSP1, LYZ, MAD1L1, MAGEA4, MALT1, MAPK9, MAPRE1, MAT2A, MBP, MCL1, MDM4, MET, MIF, MPO, MSL2, MSN, MTERF1, MYC, MYO1C, NAA50, NAE1, NCBP1, NCBP2, NCOA1, NDC80, NDRG2, NEDD8, NFKBIA, NFRKB, NONO, NOS2, NPM1, NR2C2, NRG1, NTRK1, NUDT5, NUMBL, ODC1, OGT, OTUD5, PAFAH1B2, PAICS, PAIP1, PAK1, PARN, PARP12, PAX5, PBX1, PCGF1, PCNA, PDCD10, PDCD6IP, PDGFB, PDIA3, PDIA6, PEPD, PEX5, PFN1, PGD, PHF20, PIK3CA, PIK3R1, PIP4K2A, PKM, PLA2G1B, POLI, PPARG, PPFIBP2, PPIA, PPIB, PPIF, PPIL3, PRDX1, PRDX5, PRKAR1B, PRKCB, PRKCH, PRL, PRMT5, PSAP, PSMC5, PSMD7, PTEN, PTGDS, PTK2, QDPR, RAB11FIP2, RAB1A, RAB1B, RAC1, RAF1, RAMP1, RAN, RARA, RELA, RET, RGS2, RNASE1, RNASEH2C, RNH1, RNPS1, ROS1, RPA1, RPL30, RPL8, RUNX1, RUNX1T1, RUVBL1, S100A10, S100A16, S100A4, S100A6, SARS1, SAT1, SEM1, SEPTIN2, SERPINA1, SERPINA3, SERPINB2, SERPINE1, SET, SF1, SGK1, SHMT2, SKA1, SKAP2, SKP1, SLPI, SMAD2, SMYD2, SND1, SNRPA, SNRPD1, SNRPE, SNRPG, SNX1, SOD1, SORT1, SRC, SREBF1, SRI, SRM, SRP54, SSU72, STAG2, STEAP3, STK24, STRADA, TAF10, TAX1BP3, TBL1X, TCF3, TERF1, TERF2, TKT, TNFAIP3, TNFRSF17, TNFRSF21, TOP2B, TPI1, TPRKB, TPT1, TRAPPC3, TRAPPC4, TSN, TSNAX, TTR, U2AF1, UBA2, UBA3, UBB, UBC, UBE2M, UBE2Q2, UBE2V1, UCK1, UHRF2, USP11, USP5, VCAM1, VCP, VEGFA, VIM, WASF1, XRCC5, YARS2, YWHAB, YWHAE, YWHAG, YWHAZ, ZFP36L2

Column: mmc7.xlsx-LMs_in_fusion_proteins-Unnamed_2
Genes (76): AFTPH, APP, ARF1, ATP2B2, BIN1, BUB1, CD74, CDKN1A, CREBBP, CTNNB1, DUSP1, EID1, EIF4EBP2, EIF4EBP3, EIF4G3, ETV6, FKBP8, FMNL2, FN1, FUBP1, GGA2, HCFC1R1, HIP1, HIPK2, HSP90AA1, IKZF1, JUN, JUND, KMT2A, LIG1, MAD1L1, MAP2K4, MAPRE1, MCL1, MDM4, MEF2D, MET, MOGS, MXI1, NIFK, NR4A1, NTRK1, NUMBL, OSBPL9, PAIP1, PAX5, PDCD4, PDCD6IP, PDGFRB, PELP1, PICALM, PKMYT1, PML, PPARG, PSRC1, PTEN, RAB11FIP2, RAD54L, RAF1, RARA, RELA, RFTN1, RPS3, RPS6KB1, SCARB2, SERINC1, SF1, SNCAIP, SNRNP70, SRC, TSG101, UBA2, UNG, VWF, WASF1, XRCC5

Column: mmc7.xlsx-PTMs_in_fusion_proteins-Unnamed_2
Genes (1340): A2M, AAAS, AAK1, AARS1, ABCA1, ABCA2, ABCD3, ABI1, ABL1, ACAA2, ACE2, ACIN1, ACLY, ACOX1, ACP5, ACSL5, ACTA1, ACTB, ACTC1, ACTG1, ACTG2, ACTN1, ACTN4, ADAM12, ADD3, ADGRB2, ADGRL1, ADH5, ADISSP, ADNP, AEBP2, AFAP1L1, AFF1, AFF3, AFTPH, AGAP3, AGPS, AGT, AHCY, AHSA1, AK2, AKAP1, AKAP13, AKAP9, AKR1B1, AKT3, ALB, ALDH1B1, ALDH3A1, ALDH7A1, ALDOA, ALDOC, ALG2, ALK, ALKBH5, ALOX5, AMD1, ANGPT1, ANKRD12, ANKRD52, ANKZF1, ANP32A, ANP32B, ANXA1, ANXA7, AP1B1, AP2A1, AP3D1, APBB1, APC, APEX1, APLP1, APOA1, APOB, APP, APPBP2, ARF1, ARFGAP1, ARFGEF1, ARHGAP15, ARHGAP21, ARHGAP35, ARID1A, ARID4B, ARID5A, ARID5B, ARIH2, ARL16, ARMC2, ARPC3, ARPC5, ARPC5L, ARRB2, ASGR2, ASH2L, ASIC1, ASPH, ASXL2, ATAD2, ATAD3A, ATAD3B, ATF1, ATG4C, ATP13A1, ATP13A2, ATP1A1, ATP1B1, ATP2B2, ATP2B4, ATP2C1, ATP2C2, ATP5F1A, ATP5F1E, ATP5IF1, ATP5PO, ATP6V0C, ATP6V1H, ATP8A1, ATPAF1, B2M, B3GNT2, BAP1, BASP1, BAX, BCAP31, BCAR1, BCAS3, BCL11A, BCLAF1, BCR, BIN1, BIRC3, BIRC6, BLMH, BLOC1S1, BLTP3B, BMS1, BORA, BPTF, BRAF, BRD4, BRD8, BRK1, BRWD1, BSG, BTF3, BUB1, BUB3, C1S, C1orf122, C3, C5orf24, C9orf85, CACNA2D4, CADPS2, CALD1, CALR, CALU, CAMK2G, CAMKK2, CAMLG, CAND1, CAP1, CAPN1, CAPNS1, CAPRIN1, CAPRIN2, CAST, CAV1, CAV2, CAVIN1, CBLIF, CCAR1, CCDC117, CCDC47, CCDC6, CCDC88A, CCDC88C, CCK, CCN2, CCND1, CCNH, CCT2, CCT3, CCT4, CCT6A, CCT7, CD109, CD163, CD320, CD46, CD63, CDC123, CDC16, CDC42EP4, CDCA7L, CDH5, CDK11A, CDK16, CDK6, CDKAL1, CDKN1A, CENPC, CENPO, CENPQ, CEP128, CFDP1, CGA, CHCHD4, CHD1L, CHGB, CHL1, CHMP1A, CHMP1B, CHMP2B, CHP1, CHRAC1, CKAP5, CKB, CLIP3, CLPTM1, CLU, CMTM1, CNOT12, CNOT9, COL14A1, COL1A1, COL1A2, COL3A1, COL6A2, COMP, COPB1, COPB2, COPS5, COQ8A, COQ9, CORO1A, COXFA4, CPD, CPE, CPM, CPT1A, CREB3L2, CREBBP, CRK, CRTAP, CRTC1, CRY1, CRYBB2, CRYBG1, CRYGD, CRYL1, CSDE1, CSF1, CSH2, CSNK1A1, CSNK2A2, CST7, CSTB, CTC1, CTNNA1, CTNNAL1, CTNNB1, CTNND1, CTR9, CTSD, CUL1, CUL3, CUX1, CXADR, CXCL8, CXCR4, CYB5R1, CYC1, CYP19A1, DAAM2, DAB2, DAB2IP, DARS2, DAZAP1, DBN1, DCTN1, DCTN5, DDIAS, DDIT3, DDX10, DDX21, DDX39A, DDX42, DDX5, DDX50, DDX55, DEFA1B, DENND1A, DGAT1, DGCR2, DGCR8, DGUOK, DIAPH1, DLGAP4, DNAJA2, DNAJB11, DNAJB2, DNAJB6, DNAJC21, DNAJC22, DNAJC7, DOCK7, DOK3, DOT1L, DPH5, DPP4, DPP9, DPY30, DPYSL2, DRG1, DSP, DSTYK, DVL2, DVL3, DYNC1H1, DYNC1LI1, DYNC2I2, DZIP1, E2F8, EAF1, ECHDC1, ECM1, ECT2, EEF1A1, EEF1E1, EEF2, EFTUD2, EGFR, EHBP1L1, EI24, EID1, EIF2S2, EIF3A, EIF3C, EIF3D, EIF3E, EIF3G, EIF3I, EIF3K, EIF3L, EIF4A1, EIF4E, EIF4E2, EIF4EBP2, EIF4G1, EIF4G2, EIF5A2, ELAC2, ELF1, ELL, ELOC, ELP2, EMC1, EMC8, EMD, EMSY, ENG, ENO1, ENO2, ENY2, EP300, EPHX1, EPRS1, EPS15, EPS8L1, ERBB2, ERCC5, ERCC6, ESD, ESR1, ESRP1, ESRRB, ESYT2, ETV4, ETV5, ETV6, EWSR1, EXOC4, EXOSC10, EXOSC6, EXOSC7, EZR, F11, FABP1, FADS2, FAH, FAM120A, FAM171A1, FAM234A, FAM3C, FAR1, FBH1, FBL, FBN1, FCHO2, FDPS, FGB, FGD3, FGFR1, FGR, FKBP3, FKBP4, FKBP8, FLI1, FLNA, FMNL2, FN1, FNDC3A, FNTB, FOXK2, FOXO1, FOXRED1, FRYL, FTH1, FTL, FUNDC2, FXR1, FYN, FYTTD1, FZR1, G6PC1, GAB2, GABARAP, GAD1, GAK, GAL, GALNT7, GAN, GANAB, GAP43, GAPDH, GARS1, GAS7, GBF1, GBP4, GDI1, GDI2, GFAP, GGA2, GH1, GINS2, GIPC1, GIT2, GJA1, GLB1, GLG1, GLS, GLUL, GLYR1, GMPS, GNAI2, GNAI3, GNAQ, GNAS, GNL2, GNL3, GOLGA2, GOLGA5, GOLGB1, GOT2, GPALPP1, GPAM, GPM6A, GPX1, GSE1, GSN, GSPT2, GSTO1, GSTP1, GTF2F1, GTF3C1, GTPBP4, GTSE1, GUK1, GULP1, GYS2, H1-3, H2AZ1, H2BC4, H3C14, HADHB, HAGHL, HAUS1, HBB, HBG1, HDAC1, HDGF, HDLBP, HELLS, HERC1, HGS, HIF1A, HIP1, HIRIP3, HMGA1, HMGB2, HMGCL, HMGCR, HMGN2, HMGN3, HMGXB4, HNRNPA0, HNRNPA1, HNRNPA2B1, HNRNPAB, HNRNPC, HNRNPD, HNRNPDL, HNRNPF, HNRNPH2, HNRNPH3, HNRNPK, HNRNPL, HNRNPM, HNRNPUL1, HOOK3, HOXD13, HSP90AA1, HSP90AB1, HSPA5, HSPA8, HSPA9, HSPB1, HSPB6, HSPD1, HSPG2, HSPH1, HTATSF1, HTN1, HTT, HUWE1, HYPK, IARS1, IDH1, IDH2, IER3IP1, IFI30, IFITM2, IFITM3, IFT140, IFT20, IFT56, IFT57, IFT74, IGF2, IGFBP4, IKZF1, IL2, ILF2, ILF3, IMMT, IMP4, IMPA1, INF2, INTS6L, IPO9, IREB2, IRF2BP2, ISCU, ISYNA1, ITGA4, ITGB7, ITM2C, IWS1, JAK1, JAZF1, JCHAIN, JUN, JUND, JUP, KANK4, KANSL1, KAT2B, KAT6A, KAT6B, KATNA1, KBTBD2, KCNMB4, KCTD15, KHSRP, KIF13B, KLF5, KLF6, KMT2A, KPNA2, KPNA3, KPNA6, KPNB1, KRT13, KRT16, KRT17, KRT19, KRT6A, L3MBTL3, LAP3, LAPTM5, LARP1B, LARP4, LARP6, LARS1, LAS1L, LASP1, LAT, LDHA, LDHB, LGALS1, LGALS8, LIG1, LIMA1, LIPA, LIPF, LMF2, LOXL2, LPCAT3, LPO, LRCH4, LRPAP1, LRR1, LRRC47, LRRFIP1, LSM14A, LSM14B, LSP1, LSS, LTBP3, LTF, LUM, LUZP1, LYAR, LYPLA1, LYRM2, MACROH2A1, MAD1L1, MAGED1, MAGED2, MALT1, MAML2, MAN1A2, MAN2B1, MAP2, MAP2K2, MAP2K4, MAPRE1, MARCHF5, MARCHF6, MAT2A, MATR3, MAZ, MBD2, MBNL1, MBP, MCL1, MCM4, MCM5, MDH1, MDM4, ME3, MED10, MED15, MED28, MEF2D, MEPCE, MET, METAP2, MFAP1, MICAL1, MIER1, MIF, MINDY3, MIS18A, MIX23, MKI67, MLC1, MLH1, MLKL, MLLT1, MLLT10, MMP3, MOGS, MON2, MORN2, MOV10, MPHOSPH8, MPO, MRFAP1, MRM2, MRPL15, MRPL9, MRPS27, MRTFA, MSN, MSRB3, MST1R, MT1F, MTA1, MTFR1L, MUC1, MVP, MYBL2, MYBPC2, MYD88, MYH11, MYH9, MYO1C, MYO1F, N4BP1, NAA50, NAA60, NADK2, NAE1, NANS, NAP1L1, NAPG, NASP, NBEAL2, NCAPG2, NCBP1, NCBP2, NCOA1, NCOA3, NDC80, NDRG1, NDRG2, NDUFA7, NDUFAF7, NDUFB10, NDUFB11, NDUFB4, NDUFB7, NDUFC2, NDUFS2, NDUFS4, NDUFS5, NECTIN3, NFE2L2, NFIC, NFKBIA, NFRKB, NFXL1, NHS, NHSL1, NHSL3, NIBAN1, NIFK, NIN, NKTR, NOC2L, NOL7, NOLC1, NOMO1, NONO, NOP53, NOP56, NOS2, NOTCH2, NPHP1, NPM1, NPRL3, NPTN, NSMAF, NSUN5, NT5C, NT5DC1, NT5DC2, NTRK1, NTRK3, NUCKS1, NUCLEOLIN, NUDCD3, NUMA1, NUMBL, NUP133, NUP210, NUP214, ODF2, OGFOD2, OLFM1, ORC6, OSBP, OSBPL1A, OSBPL3, OSER1, OTUD5, OXR1, P3H1, P4HB, PABPC1, PABPC4, PAFAH1B1, PAFAH1B2, PAICS, PATZ1, PAWR, PAX3, PAX5, PAXBP1, PBX1, PCNA, PCYOX1, PDC, PDCD4, PDCD6IP, PDCL, PDE3A, PDE4D, PDE4DIP, PDGFRB, PDHA1, PDIA3, PDIA5, PDIA6, PDLIM1, PDLIM5, PEBP1, PEPD, PFDN5, PGD, PGK1, PGRMC2, PHB2, PHC3, PHF20, PHF23, PHGDH, PHLDB1, PHLDB2, PHRF1, PHYHIP, PIAS4, PICALM, PIGT, PIK3C3, PINK1, PIP4K2A, PITPNA, PKHD1L1, PKM, PKP2, PKP4, PLAA, PLCB2, PLEC, PLOD1, PLPBP, PLS3, PLSCR1, PMEL, PML, PMM2, PMS1, PNN, PNPO, POLE, POLE3, POLI, POLL, POLR2D, POMC, PPA2, PPARG, PPIA, PPIB, PPIL1, PPM1G, PPP2R2A, PPP3CB, PPP6C, PRDM10, PRDX1, PRDX3, PRDX5, PRELID1, PRKAA1, PRKAG2, PRKAR1A, PRKAR1B, PRKCB, PRKCD, PRKCI, PRKDC, PRKRA, PRL, PRM1, PRMT2IP, PRMT5, PRPF38B, PRPF6, PRPF8, PRSS23, PRXL2A, PSMA4, PSMA7, PSMB1, PSMB2, PSMB6, PSMB7, PSMC1, PSMC3, PSMC3IP, PSMC4, PSMC5, PSMD3, PSMD7, PSMD8, PSME2, PSME4, PSMG2, PSTPIP2, PTEN, PTER, PTOV1, PTPN12, PTPN13, PTPN9, PURA, PWWP3A, PXK, PYGB, QARS1, QTRT1, R3HCC1L, RAB13, RAB1A, RAB1B, RAB3GAP1, RAB7A, RAB8A, RABGGTB, RACK1, RAF1, RALA, RALB, RALGAPA2, RALY, RAP1GDS1, RARS2, RASEF, RASSF3, RBAK, RBBP7, RBL2, RBM15, RBM26, RBM3, RBM38, RBMS1, RDH11, RDH5, RECQL5, RELA, RER1, RET, RFC3, RFTN1, RFX4, RHBDD2, RHOA, RIMS1, RIN2, RLF, RMDN3, RNASE1, RNF126, RNF13, RNF19A, RNF220, RNPS1, ROS1, RPA1, RPF1, RPL10, RPL10A, RPL11, RPL12, RPL13, RPL14, RPL15, RPL23, RPL28, RPL29, RPL3, RPL30, RPL34, RPL35A, RPL37A, RPL38, RPL4, RPL6, RPL8, RPLP1, RPLP2, RPN1, RPN2, RPRD1A, RPRD2, RPS11, RPS13, RPS14, RPS2, RPS20, RPS21, RPS23, RPS24, RPS25, RPS3, RPS4X, RPS6, RPS6KA3, RPS7, RPS8, RPS9, RRBP1, RRM1, RRP1, RRP15, RSRC2, RTCB, RTF1, RTN3, RTN4, RTRAF, RUFY1, RUNX1, RUNX1T1, RUVBL1, S100A10, S100A11, S100A16, S100A4, S100A6, SAFB, SAMD4B, SART1, SART3, SAT1, SBDS, SCARB2, SCD, SCN2A, SDC3, SDE2, SEC11C, SEC14L1, SEC62, SECISBP2, SECISBP2L, SENP3, SEPTIN11, SEPTIN6, SEPTIN9, SERF2, SERINC1, SERPINA1, SERPINA3, SERPINB4, SERPINE1, SERPINF1, SET, SETD2, SETD3, SF1, SFPQ, SGF29, SGK1, SH3KBP1, SHB, SHCBP1, SHROOM3, SKA1, SKAP2, SKIC3, SKP1, SLC12A2, SLC12A6, SLC12A9, SLC16A1, SLC16A9, SLC1A3, SLC25A5, SLC2A6, SLC34A2, SLC38A10, SLC39A10, SLC4A10, SLC4A2, SLIT3, SLPI, SLTM, SMAD4, SMAP1, SMARCA2, SMARCC1, SMARCD3, SMC3, SMC4, SMCHD1, SMG1, SMPD1, SMU1, SNCA, SNCAIP, SNCB, SND1, SNIP1, SNRNP200, SNRNP70, SNRPA, SNRPD1, SNRPE, SNX12, SNX27, SNX4, SOAT1, SON, SOS1, SOS2, SP3, SPACA3, SPAG6, SPARC, SPARCL1, SPINT1, SPOCK3, SPRYD4, SPTBN1, SPTLC1, SQOR, SQSTM1, SRCAP, SREK1, SRGAP3, SRI, SRM, SRP54, SRP72, SRPK2, SRRM2, SRSF3, SS18, SSRP1, SSU72, SSX1, SSX2, STAB1, STAR, STATH, STEAP3, STIM1, STK24, STK3, STOML2, STRADA, STT3A, STT3B, SUB1, SULT1A1, SUPT16H, SUPT5H, SUPT6H, SUPT7L, SVIL, SYAP1, SYMPK, SYNCRIP, SZRD1, TAB1, TACSTD2, TAF10, TAF7, TAF8, TAGLN, TARDBP, TAX1BP3, TBC1D10B, TBC1D15, TBC1D2B, TBC1D5, TBCB, TBCC, TBL1X, TCAP, TCEAL2, TCEAL9, TCF12, TCOF1, TERF1, TERF2, TFF1, TFG, TFIP11, TGFB1, TGFBR2, THOC1, THUMPD1, TIMMDC1, TIMP3, TM9SF3, TM9SF4, TMCC2, TMED4, TMEM126B, TMEM131, TMEM135, TMEM214, TMEM259, TMEM41B, TMEM59L, TMEM97, TMOD1, TMPRSS2, TMSB10, TMSB4X, TMTC3, TNFAIP3, TNFRSF17, TNNC2, TNRC18, TOP2B, TOX4, TP53BP1, TPI1, TPM3, TPM4, TPR, TRA2A, TRAK1, TRAP1, TRAPPC1, TRIM29, TRIM32, TRIM56, TRIM58, TRIP12, TRPC4AP, TRPS1, TSC2, TSC22D1, TSC22D3, TSG101, TSPAN14, TSPAN3, TSPOAP1, TTC14, TTI2, TTLL5, TTR, TTYH3, TUBA1A, TUBA1B, TUBA4A, TUBB2B, TUBB4B, TUBGCP3, U2AF2, U2SURP, UBA1, UBA2, UBAP2, UBB, UBC, UBE2E3, UBE2M, UBE2V2, UBL3, UBR4, UBR5, UBXN2B, UBXN7, UFC1, UNG, UQCRC2, UQCRH, USF3, USP10, USP11, USP15, USP16, USP25, USP45, USP48, USP5, UTP11, UTP18, VANGL1, VAT1, VCP, VIM, VPS50, VPS53, VWF, WAPL, WARS1, WASF1, WDR1, WDR26, WDR37, WDR41, WDR7, WDR74, WIPI2, WLS, XPC, XRCC5, YARS1, YBX3, YLPM1, YME1L1, YWHAB, YWHAE, YWHAG, YWHAZ, YY1AP1, ZC3H11A, ZFAND3, ZFP36L1, ZFP36L2, ZFR, ZKSCAN5, ZNF106, ZNF331, ZNF335, ZNF521, ZNF574, ZNF592, ZNF609, ZNF638, ZNF655, ZNF668, ZNF708, ZNF738, ZNF93, ZNHIT1, ZNRD2, ZSWIM1

Column: mmc5.xlsx-Parent_genes_donating_IMDs-Genes_which_recurrently_2_or_more_fusion_proteins_donate_a_large_portion_20_or_more_of_their_interaction-mediating_domains
Caption: mediate protein interactions. IMDs tend to largely be excluded from fusion proteins (Figure 3B; **Table S4**)  Table S4. Interaction-Mediating Domains in Fusion Proteins and Parent Functions, Related to Figure 3The table shows IMD residues incorporated into fusion proteins and biological process and protein class enrichments of parent genes that donate ≥20% of an IMD
Genes (178): ABL1, ACP5, ACTA1, ALK, AMD1, ANKS1B, AP2M1, APEH, APP, ARHGAP15, ARPC3, ARPC5L, ASH2L, ATF1, ATF3, ATP5MC3, B2M, BAD, BLMH, BSG, CALR, CD63, CD74, CD81, CFL1, CGA, CHD3, CHMP1A, COPS5, CSNK1D, CTSD, DBI, DCTN1, DDIT3, DDX24, DDX42, DPYSL2, DVL2, EBF1, EEF1A1, EEF1D, EEF2, EFNA2, EIF4A1, ENY2, ETV6, EZR, FBXW8, FKBP4, FKBP8, FTH1, FTL, FYN, GAPDH, GARS1, GGA2, GPI, GSTM2, GSTP1, HADH, HBB, HBG2, HDAC1, HIP1R, HNRNPA2B1, HNRNPAB, HNRNPD, HNRNPM, HSPB1, IDH1, IGF2, INS, ITPK1, KLK3, KRT19, LASP1, LIMD1, LSM10, MAD1L1, MAP2K2, MAPRE1, MDM4, MEF2D, MET, MIF, MXI1, MYD88, MYOG, NAP1L1, NCBP1, NFIL3, NID1, NPAS2, NPM1, NTRK1, NTRK3, NUMBL, PAX5, PBX1, PCGF1, PDGFB, PDHA1, PDIA3, PGD, PGK1, PINK1, PKM, PKMYT1, PML, PPARG, PPIA, PRDX1, PRKAR1A, PRKAR1B, PRKCD, PRKCH, PRKCQ, PSAP, PSMA7, PSMC4, PSME2, PTPRN2, QRSL1, QTRT1, RAB11FIP2, RAB13, RAMP1, RAN, RARA, RBM15, RDH11, RET, RNASE1, RNF126, RNF13, RNPS1, ROS1, RPLP1, RPS21, RUNX1, RUNX1T1, S100A1, S100A11, S100A4, SAFB, SEM1, SEPTIN6, SGK1, SMARCA4, SPARC, STIP1, STK24, STRAP, SUPT6H, SYNCRIP, TFE3, TFG, THBS1, TMSB4X, TPI1, TPM3, TPT1, TRIM56, TSC22D1, TSG101, TSNAX, TUBB2A, TUBB4B, UBA2, UBA52, UBB, UBC, UBE2D3, UBE2E3, UBE2L6, VIM, YWHAE, YWHAZ

Column: mmc5.xlsx-Inclusion_of_INstruct_residues-Unnamed_3
Genes (942): A2M, ABCD3, ABI1, ABL1, ABL2, ABR, ACLY, ACP5, ACTA1, ACTB, ACTC1, ACTG1, ACTN1, ACTN4, ADAM15, ADAP1, ADGRE5, ADH5, AGK, AGT, AHCY, AHSA1, AKAP13, AKT1, AKT3, ALAD, ALDH2, ALDOA, ALG2, ALK, AMD1, ANGPT1, ANGPT2, ANK3, ANKS1B, ANKZF1, ANP32A, ANXA1, ANXA7, AP1B1, AP2M1, APBB1, APC, APEH, APEX1, APLP1, APLP2, APOA1, APOB, APOE, APP, ARCN1, ARF1, ARHGAP15, ARHGAP17, ARHGAP21, ARHGAP32, ARHGEF12, ARL15, ARL2BP, ARPC2, ARPC3, ARPC5, ARPC5L, ARRB2, ASAP2, ASB13, ASGR2, ASH2L, ASPSCR1, ATF1, ATF3, ATOX1, ATP1B1, ATP2B2, ATP2B4, ATP5IF1, ATP5MC3, ATXN2, AXL, AZGP1, B2M, B3GAT3, BAD, BAX, BCAR1, BCKDHB, BCL2L2-PABPN1, BCR, BHLHE40, BIN1, BIRC3, BIRC6, BLMH, BRAF, BRD4, BRIX1, BSG, BTBD2, BUB1, C1QB, C1QC, C1S, C3, C6, CABP1, CACNA1A, CALM1, CALM2, CALR, CAMK2G, CAMKK2, CAND1, CAPN1, CARD8, CBLIF, CBR1, CBX3, CCND1, CCNE2, CCNH, CCT3, CCT7, CD28, CD44, CD46, CD55, CD63, CD74, CD81, CDC42BPA, CDC42EP4, CDC42EP5, CDH5, CDK14, CDK2, CDK2AP2, CDK4, CDK6, CDKL5, CDKN1A, CDKN1B, CELSR1, CFL1, CGA, CHD3, CHMP1A, CHMP1B, CHMP3, CHRAC1, CHRNA3, CHUK, CIC, CIRBP, CKAP5, CKB, CKMT2, CLIP1, CLK1, CLTB, CLTC, CNTN2, COL1A2, COL2A1, COL4A2, COPB1, COPB2, COPG1, COPS5, CPE, CPSF7, CREBBP, CRK, CRMP1, CRY1, CRYBB2, CSE1L, CSF1, CSF3R, CSNK1A1, CSNK1D, CSNK1G2, CST7, CSTF2T, CTDSP1, CTNNB1, CTNND1, CTSA, CTSD, CTTN, CUL1, CUL3, CXADR, CXCL1, CXCL8, CXCR4, CYBA, CYTH1, DAB2, DAG1, DAPK2, DBI, DBN1, DBNL, DCTN1, DDIT3, DDX24, DDX39A, DDX42, DGCR8, DIABLO, DIAPH1, DICER1, DIDO1, DMD, DMPK, DNAJB11, DNAJC13, DNAL4, DNM2, DNM3, DPP4, DPY30, DPYSL2, DRAP1, DRG1, DSP, DST, DTNA, DTNB, DVL2, DVL3, DYNLT1, DYRK1B, E2F1, E2F5, EBF1, ECHS1, ECT2, EEF1A1, EEF1D, EEF2, EFNA2, EFTUD2, EGFR, EGLN2, EIF3G, EIF3I, EIF4A1, EIF4A2, EIF4E, EIF4E2, EIF4EBP2, EIF4EBP3, EIF4G1, EIF4G2, ELOC, EMILIN1, EMSY, EMX1, ENG, ENO2, ENY2, EP300, EPAS1, EPOR, ERBB2, ERCC5, ERRFI1, ESR1, ETV6, EVPL, EWSR1, EXOSC10, EXOSC6, EXOSC7, EZR, F10, F11, F11R, FABP4, FARSB, FASN, FAU, FBN1, FBXL2, FBXO44, FBXO7, FBXW8, FGA, FGB, FGF1, FGFR1, FGG, FGR, FHL2, FKBP1A, FKBP4, FKBP8, FLII, FLNA, FLNB, FMNL2, FN1, FNTB, FOS, FOXP1, FTH1, FTL, FUBP1, FUS, FXR1, FYN, FZR1, GAB2, GABARAP, GAD1, GAPDH, GARS1, GAS7, GCG, GCN1, GFAP, GGA2, GH1, GINS2, GIPC1, GIT2, GJA1, GLRA2, GLUL, GNAI2, GNAI3, GNAQ, GOT2, GPHN, GPI, GRK2, GSN, GSPT1, GSTM2, GSTO1, GSTP1, GTF2F1, GYS1, HADH, HBA2, HBB, HBG2, HCFC1, HCK, HCLS1, HDAC1, HDAC6, HDAC7, HERPUD1, HEXA, HGS, HIF1A, HIP1, HIP1R, HIPK2, HLA-DQA1, HMG20B, HMGCL, HMGCR, HNRNPA0, HNRNPA2B1, HNRNPAB, HNRNPC, HNRNPD, HNRNPF, HNRNPH1, HNRNPH3, HNRNPK, HNRNPL, HNRNPM, HNRNPUL1, HOXB13, HOXC13, HOXD13, HPCAL4, HPRT1, HSP90AA1, HSP90AB1, HSPA2, HSPA8, HSPB1, HSPB7, HSPB8, HSPD1, HSPG2, HSPH1, HTATSF1, HTT, HUWE1, IDH1, IGF2, IGFBP3, IGFBP4, IKZF1, IL10RB, IL2, IL6, ILF3, ILK, IMPA1, INPPL1, INS, IQGAP1, IRF7, ISYNA1, ITGA4, ITGB7, ITPK1, IVNS1ABP, JADE2, JAK1, JUN, JUND, JUP, KAT2B, KCNJ10, KCTD15, KIF13B, KIF1B, KLF6, KLHL12, KLK3, KMT2A, KPNA2, KPNA3, KPNB1, KRT17, KRT19, KRT6A, LASP1, LDB2, LDHB, LGALS4, LGALS8, LIMD1, LMO2, LRPAP1, LSM10, LTBP2, LUM, MACF1, MACROH2A1, MAD1L1, MAGI1, MALT1, MAP2K2, MAP2K4, MAP2K5, MAP3K10, MAP4K4, MAPK3, MAPK9, MAPKAPK3, MAPRE1, MARCHF5, MARK3, MAST2, MBP, MCL1, MCM3, MCM4, MCM5, MDM4, MDP1, MEF2D, MEIS1, MERTK, MEST, MET, MGA, MIF, MKI67, MLH1, MLH3, MLXIP, MMP3, MPHOSPH8, MPO, MPRIP, MRPL10, MRPL9, MSN, MST1R, MVD, MXD4, MXI1, MYB, MYBPC3, MYC, MYD88, MYH9, MYLK, MYO10, MYO1E, MYOG, NACA, NADSYN1, NAE1, NAIP, NAP1L1, NAP1L5, NBEA, NCBP1, NCBP2, NCKAP1, NCOA1, NCOA2, NCOA3, NCOR2, NDC80, NECTIN3, NEDD4L, NEDD8, NFASC, NFE2L2, NFIC, NFIL3, NFKBIA, NID1, NIFK, NME4, NONO, NOS2, NOTCH2, NOVA1, NPAS2, NPHP1, NPM1, NQO1, NR1H2, NR2C2, NR4A1, NR4A2, NRCAM, NTRK1, NTRK3, NUCLEOLIN, NUDT5, NUMBL, NUP133, NUP85, NUP98, NXF3, OGT, OPTN, OSGEP, P4HB, PABPC1, PAFAH1B1, PAFAH1B2, PAICS, PAIP1, PAK1, PALS2, PAM16, PAX5, PAXIP1, PBK, PBX1, PCBP2, PCGF1, PCNA, PDC, PDCD4, PDCD6IP, PDCL, PDGFB, PDGFRB, PDHA1, PDHX, PDIA3, PEBP1, PEX5, PFN1, PGD, PGK1, PHKB, PIGR, PIK3CA, PIK3R1, PINK1, PKM, PKMYT1, PLAA, PLEC, PLEKHJ1, PLIN3, PLXNA2, PML, PNLIP, POLD2, POLE3, POLI, POLR1D, POLR2D, POU2F1, PPARG, PPIA, PPIE, PPP1CC, PPP2CB, PRDX1, PRDX5, PRKAR1A, PRKAR1B, PRKCB, PRKCD, PRKCH, PRKCI, PRKCQ, PRKCZ, PRKD2, PRKDC, PRKRA, PRL, PRMT2, PRMT5, PRNP, PRSS1, PRSS23, PRTFDC1, PSAP, PSMA3, PSMA4, PSMA7, PSMB1, PSMB2, PSMB6, PSMB7, PSMC1, PSMC2, PSMC4, PSMC5, PSMD4, PSME2, PTEN, PTK2, PTK7, PTPN12, PTPN13, PTPN2, PTPN9, PTPRA, PTPRN2, PTPRZ1, PYCARD, QARS1, QRSL1, QTRT1, RAB11FIP1, RAB11FIP2, RAB13, RAB1A, RAB3D, RAB7A, RAB8A, RABGAP1, RAC1, RACK1, RAD51B, RAD54B, RAF1, RALA, RALB, RAMP1, RAN, RAP1A, RAP1GDS1, RAPGEF1, RAPGEF4, RAPGEF5, RAPGEF6, RARA, RBBP6, RBBP7, RBL2, RBM10, RBM15, RBP4, RCBTB2, RDH11, RECQL5, RELA, RET, RFC3, RGS2, RHEB, RHOA, RHOD, RHOJ, RHOQ, RIMS1, RIN2, RIN3, RNASE1, RNF10, RNF126, RNF13, RNF133, RNF167, RNF38, RNH1, RNPS1, ROS1, RPA1, RPLP1, RPS19, RPS21, RPS6KA3, RPS6KA5, RPS6KB1, RRM1, RUNX1, RUNX1T1, RUVBL1, S100A1, S100A10, S100A11, S100A14, S100A16, S100A2, S100A4, S100A6, SAFB, SAT1, SBF1, SCFD1, SDC1, SEC31A, SEM1, SENP3, SEPTIN2, SEPTIN5, SEPTIN6, SEPTIN7, SEPTIN9, SERPINA1, SERPINA3, SERPINB1, SERPINB2, SERPINE1, SERPING1, SET, SETD2, SF3A1, SFPQ, SGK1, SGSM2, SH3KBP1, SH3RF1, SHB, SHOC2, SIGIRR, SKAP2, SKP1, SLC25A10, SLC25A38, SMAD2, SMAD4, SMARCA4, SMARCD1, SMC1A, SMC3, SMURF1, SNCAIP, SNIP1, SNRNP40, SNRNP70, SNRPA, SNRPD1, SNRPE, SNRPG, SNTA1, SNU13, SNX1, SNX17, SNX6, SOD1, SORBS3, SORT1, SOS1, SOS2, SOX30, SPARC, SPEN, SPG21, SPINT1, SPTAN1, SPTBN1, SQSTM1, SRC, SREBF2, SREK1, SRP14, SRP54, SRPK2, SRSF3, SRSF5, SSRP1, SSU72, ST14, STAR, STIM1, STIP1, STK10, STK16, STK24, STK3, STRADA, STRAP, STRN4, STXBP3, SUB1, SUMO3, SUPT5H, SUPT6H, SVIL, SYMPK, SYNCRIP, SYT1, SYVN1, TAB1, TAOK2, TBC1D17, TBC1D5, TCF12, TCF3, TCF4, TCF7L2, TEK, TERF1, TERF2, TES, TFE3, TFF1, TFG, TGFBR2, TGFBR3, THBS1, TIAM2, TIMP1, TIMP3, TMED2, TMED7, TMSB4X, TNFAIP3, TNFRSF13B, TNFRSF17, TNFRSF21, TNNT2, TNS2, TOB2, TP53BP1, TPI1, TPM2, TPM3, TPRKB, TPT1, TRA2B, TRAPPC3, TRIB3, TRIM29, TRIM32, TRIM56, TRIO, TSC2, TSC22D1, TSG101, TSN, TSNAX, TTR, TUBA1B, TUBB2A, TUBB4B, TUBG1, TULP4, TYK2, U2AF1, U2AF2, UBA1, UBA2, UBA3, UBA52, UBB, UBC, UBE2D3, UBE2E3, UBE2J2, UBE2L6, UBE2M, UBE2Q2, UBE2V2, UBL7, UBR5, UBTF, UCK1, UGP2, UHRF2, UPF2, UQCRC2, USP15, USP22, USP5, USP6, VAC14, VAV3, VCAM1, VCP, VEGFA, VIM, VRK2, VTN, VWF, WARS1, WAS, WASF1, WDR6, WDR74, WIPI2, WNK1, WNK4, XPC, XPO1, XRCC5, YWHAB, YWHAE, YWHAG, YWHAZ, YY1, ZFP36L1, ZNF446, ZNF597, ZNF638, ZNF655, ZYX
